Paper: PMC12318918
Gene lists read by software from the paper's tables and supplementary files (Rummagene). Names were converted to human gene symbols, whatever the organism studied; row order is not kept.

Column: OBR-26-e13950.nxml-TABLE_1-Gene
Genes (13): ACOX1 CETP FADS1 FADS2 FADS3 GIPR GPD1 HMGCR INSR LDLR LPIN1 PKM TCF7L2
